Paper: PMC7377944
Source: Rummagene, which extracts columns of genes from supplementary tables. Genes are given as human symbols even where the study used another organism, and not in the table's order.

Column: v1.xml-Table_1-Gene
Genes (9): ACD CTC1 DKC1 PARN RTEL1 TERT TINF2 WRAP53 ZCCHC8

Column: v1.xml-Table_1-Product
Genes (11): CTC1 NAF1 NHP2 NOP10 PARN RTEL1 TERT TINF2 TPP1 WRAP53 ZCCHC8
